Source: Rummagene, which extracts columns of genes from supplementary tables. Genes are given as human symbols even where the study used another organism, and not in the table's order.

Genes (595): LIMS1, ARX, HTT, CRBN, GRIK2, ZBTB39, ABHD4, ZDHHC17, CCDC88A, RBFOX2, ZNF148, SAMD4B, OSGIN2, POU4F1, ZHX3, INSIG1, TMEM266, SLC5A3, THSD7A, RHBDD1, RCBTB1, HDGF, TGFBR3, SOST, RBM20, SLC9C1, KPNA4, USP30, CLN8, LDLRAP1, ATXN7, NRXN2, NABP1, NCKAP5, ARHGEF38, RAB18, CNOT6, PHC3, TPD52, CD47, FADS1, AUNIP, SEZ6L, SIDT2, STOML1, VAMP4, SGTB, PKDCC, CEP63, ERO1B, RELT, PDS5A, ENTR1, SOD2, RALGPS1, DEXI, MAN1B1, BAZ2B, KITLG, SERINC5, NOTCH1, CFAP418, SGMS2, EEF1AKMT2, FFAR4, TLCD4, CLOCK, GDF6, GPR85, TBPL1, MAGT1, GNA12, NCOA3, TRIL, TMED10, MEGF9, RNF144B, PURG, CDK12, PLEKHH2, DSEL, TMED3, YRDC, NIPA2, PLEKHM3, COMT, PHF2, SYNPO2, KPNA3, TAB2, MSL2, GPI, NEDD4L, SCNN1G, HOXA5, PIKFYVE, TBL1XR1, MED12, CPSF2, ARSB, GALNT7, GCLC, SETD5, DCAF5, SRPRA, LDLRAD3, NACC2, GNAI2, PDSS2, CHSY1, PRRC2A, KBTBD6, REEP1, TMED2, KAT2B, PTHLH, INO80D, HPRT1, DSTYK, KDM5B, ACACA, EP300, HEY2, LDLR, F11R, RFX8, TTC8, CLMN, HMGN3, C5orf15, ELAVL3, RBM26, ARRDC3, TIMP3, MMRN1, GATM, KIF24, SPTLC2, CYLD, TRIM23, NUP160, ELOC, BMAL1, FNDC8, ATG14, ACBD5, SCN3A, ZBTB43, BMP1, ANKRD52, PCDHGB5, SPG11, STRN3, FAM168B, CCDC97, LEF1, BCL2L1, ERAP1, VTCN1, MEOX2, ATP8B2, SOCS1, TNRC6B, SDHC, UCP3, RTN4R, SNX33, NDST1, RPGRIP1L, SRSF2, NEURL1B, KCNAB1, NR2F2, SLC12A4, AEBP2, HOOK3, COPS7B, NOTCH2, ZNF879, TXNDC5, FOXG1, SOS2, ROCK2, C3orf70, TBC1D22B, TSN, SEMA3B, GOSR2, TRAPPC10, LARP1, CLEC7A, SLAIN2, PEX5, CPSF6, TRPS1, ITGB8, EFCAB14, SLC12A2, ZFAND5, TSPAN4, HP1BP3, ATRX, THBS2, MAP4K4, HEYL, FUT8, WWP1, ITPK1, CACFD1, CYCS, RBBP5, CPEB2, WNT10A, WTAP, RANBP10, SS18L1, PDK4, DCTN4, ETNK1, TSC1, KCTD15, LRP12, ID1, TMT1A, MCIDAS, CASP7, ATRN, BTF3L4, MLF1, RUFY2, IGSF1, RERE, HYCC2, NPAT, PLSCR3, H6PD, ONECUT2, ATP7A, MAP3K14, NUS1, SIAH1, CLU, RCC2, COTL1, GPATCH8, NDUFC2, SP1, AP2A1, MS4A6A, SNX27, PTPN21, STRN, CBFA2T2, RFLNB, PURB, ORC4, NCOR2, SGCB, PPP4C, LIFR, BRD1, NOP2, ZFP1, SMOC1, MYCBP, UBXN2B, NUFIP1, ABHD5, NLGN1, EFNB2, PHAF1, DCLRE1B, CEP43, DOK6, PER2, BACE1, LYSMD3, SERPINF2, RAB11FIP2, OSBP, MICAL3, KDM5A, CHM, SBF2, SH3PXD2A, RNF144A, FRK, BRWD3, CLEC2L, RALGAPA2, SCARA5, RBM12, ZFP36, LPP, PSMD9, FZD4, FAM78A, GNS, ZC3H12C, AQP4, BTBD3, SLC39A9, LRRC57, PPP1R15B, MEX3C, SHROOM2, RNF41, NEBL, EIF5A, MEIOB, EXOC5, SAMTOR, ANTXR2, NLGN3, SLC2A1, SLC29A3, MOV10, BKGD, STARD3, GXYLT1, GARRE1, ZER1, MAP3K12, SYT11, DIP2C, KLHL15, PGP, STAT3, NAA60, SYT10, CDK19, TLE3, NGRN, PPIC, PHC1, CLDN18, CREB1, TBC1D10B, ARF5, DLG2, DEF8, NEXMIF, SLC1A2, KHSRP, STX17, VASH2, SOX10, MGA, WSB2, CNOT2, SLC24A2, PAN2, XPO5, HCFC2, NECAP1, NAA50, USP2, FOXN2, RELCH, PARVA, SNX24, ABRAXAS2, CXXC1, THAP2, HPS4, ZNF282, KRT76, BRD3, TENT5A, RASD1, FKBP9, PRTG, CYB5R4, DOCK7, FRS2, MRPS7, CMIP, SON, AIDA, FNDC3B, MYCN, PRMT2, HOXB3, CAT, ANKS1A, MAEA, MSI1, ATP6AP2, PTPRG, HNRNPUL1, ADAM11, CUL3, ZYG11B, INHBB, COL4A2, XPNPEP1, QSER1, MAPK1, KCNA4, VPS13D, CTC1, ARPP19, ALG6, ZFYVE26, MIER1, ZNF287, ADAMTS5, PDCL, MYO10, MBD6, SRSF1, AFF4, MAST3, ZBTB10, EIF2S2, STAB2, CNIH1, GPD1, PHF1, CTCFL, PFN2, ABCE1, MAML1, PEX13, PTEN, CNKSR3, SDAD1, RAB2B, PHLPP2, CDC73, NDUFA1, DDIT4, PPFIA1, DNAL1, FAM120A, GABRA5, CSAD, ARHGEF10, GPBP1, TMEM127, DNAJB2, PSMD2, EML4, SDR9C7, ARFGEF2, SPPL2B, CHD6, KDM6B, RAB1A, PDGFA, TTC28, VCL, CCDC77, DAG1, VAPB, RALGDS, TIMP2, ZFP64, MIS12, ZNF654, ANKRD13C, PDGFB, IGF2R, SCN1A, PAFAH1B1, HIP1, FRMD6, SHMT2, NID1, DNM1L, ZMIZ1, ACSL6, BIN3, TRARG1, SPRY2, GPT2, TNPO1, TMEM200B, KRAS, CPNE4, EIF5A2, LGALSL, ILF3, TMEM248, KLC2, ATF7IP2, DYNC1LI2, ITGA3, LRCH2, JMJD1C, PGR, ERLIN2, GOLT1B, MON2, ERP44, MTMR4, MTA2, TNFRSF1A, BCL2L11, NRK, DBT, RUNX3, ACTR1A, SLC35B2, DDAH1, CREBBP, ITGA10, USP48, PMP22, PER1, CSNK1G1, GOT2, CEP170, CRIM1, CCNJ, EFCAB5, GRSF1, SGK1, URM1, TMEM39B, STEAP4, RNF2, GPR180, NOD1, SHISAL1, RAB21, GDF11, ABCA2, DYNLT1, EME1, TSPAN33, PDZD11, ARIH1, PLCH1, RAB5A, CAPN5, CYB561, CD9, SACK1A, SERTAD2, B3GALNT2, PDK3, HIPK2, RHOQ, NCOA1, PLEKHF2, DBF4, ITPR2, PER3, RNGTT, ERLIN1, FOXQ1, TP53, SACS, ACVR1C, FRMD4A, ZHX2, USP13, SPARC, NCAM1, AGO1, ENAH, LBR, MTSS2, BAK1, FOS, C6orf120, PTP4A1, TASOR, GNPDA2, PAX2, EML5, ESRRG, ARVCF, USP46, MPDU1, STX2, NMUR1, C3orf62, SPRED1, LPAR2, MIER2, SHE, WDR37, STK24, HIF3A, SMARCD2, AP1B1, KMT5C, HIPK1, ZSWIM5, IKZF2, SLC22A23, SEC24A, WDR1
Column: Data_Sheet_2.XLSX-A_N_EvC-Gene_Symbol
Caption: mRNA targets that have opposing expression level changes to their predicted miRNA regulators (Datasheet **S2**)  Messenger RNA targets from group comparisons. Targets were filtered on opposing expression pairing between miRNAs and corresponding mRNA targets. Genes with functions related to neurological disease are highlighted in green. Microarray and RNA-Seq expression data have been deposited in the NCBI Gene Expression Omnibus (GEO accession # GSE60901, which includes microarray subseries GSE60819 and RNA-Seq subseries GSE60900)  Click here for additional data file

Genes (133): CDCA7L, AKAP5, RFT1, MEIS2, ZCCHC9, CRACR2B, DRD3, SEC31B, CASZ1, WEE1, SAMD12, ATP8B4, AP4E1, PGRMC1, ITGA2, MAP3K3, FAM135A, MGA, TMEM87B, EFCAB5, SMURF2, PUDP, CDC14B, MYLK3, CD2AP, SMAD3, MAP3K1, COL14A1, SH2D2A, LY75, SWAP70, ZSWIM4, ITGA10, MEIS3, PTAR1, GNAT1, TBPL1, ARHGEF38, XPR1, SPATA13, UTRN, SUCO, KIF1B, WWP1, SHROOM4, ZNF317, MAP3K2, CYP4F2, SLC30A7, SNAI3, GRID2IP, EOGT, BTF3L4, UHMK1, RRAGD, E2F6, RUFY2, C2orf72, PRDM1, MGAT4A, CNN1, SOST, SYT10, OTUD4, COL4A2, MTDH, ESPN, ARPP19, CHAC1, CLDN12, CCNT2, TRIM67, CBX2, WNT5B, GALNT13, TRMT13, ZNF275, SLC38A9, ACSL1, ZBTB43, MDFI, MED6, FBXO17, WNT1, AHCTF1, EDAR, KY, UVSSA, NTN1, RASL12, KRT19, SWT1, CARD10, SYT2, CHUK, TRIM71, CHIC1, RPS6KA6, HRAS, SLF2, ELMOD1, RBSN, DCP1A, OSCAR, AMER1, ZFHX4, PCGF5, SIM2, PLEKHA1, SEC24A, CYLD, WNT3A, AMMECR1, G0S2, SPCS3, ZFHX3, LARGE2, MKNK1, EXOC3L2, FAM110C, GNAL, RARB, PRKCD, SLC30A8, PTH, SMURF1, FCHSD2, LIN28A, MICAL3, KLK10, SOS2, DIXDC1, KCTD8
Column: Data_Sheet_2.XLSX-A_S_EvC-Gene_Symbol

Genes (213): PITX1, SCARA5, TNFAIP8, BAZ2B, SCAMP2, PDE12, STAG1, GPBP1, LHX3, CDCP1, EML4, SFMBT2, CBLN3, DISC1, CYP24A1, PARD6B, NR3C1, VAT1, TP63, PTHLH, KDM5A, LMOD1, SLC46A3, FBXO47, RPS6KA6, NHS, SLC45A3, RETREG1, HOXA7, RIMS3, IL25, BAMBI, COL13A1, MAB21L2, FAM43A, TMEM170B, ACTRT3, FIGNL2, BNIP2, EREG, F2, SLC2A4, DTL, FRK, CRYGS, ATP8B1, MAT2A, INSYN2A, GOSR1, TFAP2E, ETS1, LMNB2, FGF4, WDR47, RHEBL1, TRHDE, LIF, WASHC4, GUCY2C, SIX4, CCL1, MCL1, DDIAS, DIP2C, LIFR, MBD6, PSME4, PLA2R1, TXNDC16, KIF26B, CRISPLD1, VAPB, KRIT1, DGKZ, ACTC1, MYF5, PLSCR1, PER3, LMNB1, ITPRID1, CDCA7L, AGPS, B3GALNT2, DDAH1, SMARCA5, MMP10, ATP8B4, TMEM245, MCM3, ACBD5, ZPBP2, TRIM7, ETV3, C3orf70, KCNJ8, CYBRD1, CAPN15, STK17B, ARHGEF38, NEUROG1, TBC1D10C, LIPG, UBR1, M6PR, ANKRD12, PPP1R3B, KLHL7, BCL2L13, SP7, MPHOSPH8, FABP2, KRT85, PPARG, SCML4, PHETA1, ORC2, CNOT7, SCN7A, PCGF5, UBTD1, RRM2, UBE2D4, GRAMD2B, AUNIP, PHLPP2, CAVIN4, IL17RB, EED, RACGAP1, SLC6A14, N4BP1, FLVCR2, RBL1, LIN28A, ITGA2, AMER2, GATA4, HOXB8, DDIT4, CDC37L1, CEP72, CCDC77, LRRC3, GARRE1, FAM8A1, DDX6, RND2, HLX, ICAM1, TNFSF11, POLD3, SSC4D, SLC30A7, VSIG10, CCDC24, GRHL2, NAA30, ZRANB1, TMTC3, PGGT1B, RHO, MINAR1, SEMA6A, WDR72, PSMC2, KRT81, ACSL1, ITPRIPL2, CDC14B, HIC2, PRDM1, SRP72, HCN4, HS3ST3B1, GPT2, SFMBT1, SNX27, UBE3A, ABCC9, MAP3K8, CEP55, SNX6, EFCAB5, GJA5, FEM1C, KIF5B, UHMK1, TRIB3, FXR1, IRAG1, PPP6C, MTMR2, AHNAK, SLAIN2, DSG4, CASZ1, NRK, PPP6R3, S1PR2, COL5A1, CHKA, MS4A7, STOX2, MICAL3, GOLT1B, YES1, A1CF, CD1D, ALPK3, GJA3, CBX2, VAV2, KRT7
Column: Data_Sheet_2.XLSX-A_C_SvN-Gene_Symbol

Genes (286): MBD6, SSR3, PRELID2, PARD6B, ITGB8, GSPT1, ZBTB39, SAMD5, RBMS1, CD5, PLEKHF2, ARFGEF1, MYLK, SON, CIMAP1D, TMEM200B, RAB33B, CMIP, LCLAT1, TP53, PTPRG, USP48, GNAQ, CD2AP, PLEKHO2, CDC7, ERAP1, MAML1, CDKL2, HMBOX1, SIX1, MAP3K12, HOXC8, MECP2, DBH, STRN3, GMEB2, CSNK1G1, RBFOX2, EIF5A2, SAP30BP, ABCE1, CDK12, FBXO9, LRRC59, ATP8B1, ACSM2A, MOV10, CRK, NID1, ARRB1, KRT76, CNTLN, TRHDE, TRIL, CNOT7, SLC25A36, PHC3, SLC6A19, DEXI, PPP1R15B, LDLR, NUCLEOLIN, PPID, CYB561, ACBD7, HOXB3, POGLUT3, RBM12, HOOK3, CCN1, SPIRE1, TMEM135, NKX2-3, TBC1D2B, E2F7, MTDH, TAF4B, ARID1A, LBR, ZFPM1, CUX1, ZMYND8, CIITA, TMCC1, SOX10, AMMECR1, ZNF654, ARCN1, TBC1D22B, MPDU1, SMAD1, USP14, PHF2, TMEM181, PRPF40A, ZIC1, VAX2, MICOS10, NAA30, IKZF2, WWP1, LRRC19, PDGFRB, AGO1, RASA1, SCRT2, IPMK, ITPR1, NCOA7, PPFIA1, WNT10A, CREB1, SLC24A3, LRP6, HCAR2, ZFYVE26, MAP3K2, RAB8B, COL6A3, CUL3, UBE2R2, UHMK1, UCP3, ZFP36, GARRE1, GXYLT1, ACBD5, IGSF3, TMED3, CDON, GNG5, SH3KBP1, GPBP1, RANBP10, BNC2, MRE11, GFI1, FXR1, EXOC5, PHF19, RELCH, LYSMD3, PER2, AFF4, RALGPS1, RORA, ANAPC16, DCP1A, EPHA1, CYYR1, LRRC8D, SLC22A23, ITPRIPL2, CHD1, GABRR1, PIGA, GPR108, EID1, BRWD3, ZC3H13, TKTL2, PRAMEF12, MTMR6, USP47, TSC1, SPDEF, UBA6, SMARCA5, NEXMIF, SMARCD2, MEOX2, M6PR, SNAP29, WDR47, SEC24A, USP2, HMX1, SNPH, NHS, PPIL3, RHOT1, SPAG9, CCDC121, MMGT1, MBD2, RECK, EVC2, HIPK1, GOLT1B, STX17, ZSWIM4, COL24A1, SNTB2, CRISPLD1, SNX33, GCLM, ARHGAP1, PXK, PCDHB4, NRBF2, UBE2H, FIGNL2, RELT, ATP2C1, TNRC6B, SEC61A2, MBTPS2, CEP350, ATOSA, RALGAPA2, ARNT, POU4F1, NSD1, KLF9, TFAP2B, SLITRK4, ABL2, ZBTB7A, SNX27, TENT2, ACSL4, ACVR2A, ANPEP, PDK3, RALGDS, ELL, GCLC, EDEM3, KCNMB1, USP30, SDAD1, ABL1, NACC2, CHP1, DIP2C, KLHL20, SCAF4, COL5A3, PTBP3, ZNF608, HTRA3, TNFRSF13C, PURB, TMED10, BAZ2B, INO80D, PIK3R2, MAU2, SLC30A8, PER3, ROCK2, OTUD3, NEUROG1, NCOR2, RAB18, SCN2B, SCYL3, PTPA, DNAJC14, PDCD4, DSTYK, TRPS1, DEPDC1B, ZNF644, GPR85, TOM1L2, DDX46, UBXN2B, COL5A1, VCPIP1, GPR180, ACBD3, MIDEAS, SP6, VSIG10, PANK1, MICAL3, MEMO1, LIN28A, CNTN2, PFN2, RBM20, RIPPLY3, IL11, COX5A
Column: Data_Sheet_2.XLSX-A_E_SvN-Gene_Symbol

Genes (22): KPNA4, TOR1AIP2, ABCB5, SLC33A1, ZBBX, SP3, TMEM260, WDR72, PRADC1, DPY30, PHIP, CUL4B, SOSTDC1, SP1, PTBP2, ZC3H14, TMOD3, ARPC5, MMP14, TNRC6B, MAP3K2, RBMS1
Column: Data_Sheet_2.XLSX-V_N_EvC-Gene_Symbol

Genes (57): AKAP11, ADRB1, GALK2, RAB38, ARSJ, SLC39A9, ZFPM2, DMP1, ZC3H7A, BPHL, GEM, TMEM237, TBPL1, GALNT6, CNPPD1, TMEM81, CCDC6, ABCB5, FIGNL2, NCKAP1L, MAP4K3, PIKFYVE, NFASC, TRPV3, GLP1R, CSF2RB, RBMS1, TADA1, SPAST, EMP1, TMT1A, RBBP4, TRHDE, ETF1, ARPC5, FOXA1, GPRC5C, TMEM14A, EMP2, UACA, ABCC1, TRUB1, GLG1, KRT7, CXCL12, KIAA0040, PKIA, SEC11A, MCFD2, CSRNP1, TFEC, RHOA, SLC35D1, SNX30, JUN, TRA2B, HGF
Column: Data_Sheet_2.XLSX-V_S_EvC-Gene_Symbol

Genes (385): DOK6, COL1A1, GPATCH8, ZNF704, PPP1R2, HSF2BP, FANCD2OS, USP37, SNRNP48, ETV1, HMOX2, SEC14L5, DESI2, TRHDE, CDC73, SEMA4C, SUFU, TAB2, NCOA6, DPYSL5, MAPK9, COXFA4, CREBRF, COL24A1, ULK3, HOOK1, SRP9, GIGYF1, EXOC2, CEP170B, FAR1, PHIP, CLASP2, CBX5, EIF3J, UBXN4, NXT2, ZNF697, ADAMTS15, ZFHX2, SLC33A1, SP3, MAP3K20, BTBD9, CUX1, ELK4, THUMPD3, POU2F1, COMMD9, TRAPPC10, GABRA6, ETNK1, PALD1, CDV3, ARHGEF12, SH3KBP1, TBL1X, PHF21A, ARHGAP29, RREB1, PAPOLA, CYP19A1, ITGA11, LSM11, CCDC25, ATG13, CAPN3, DTX2, KATNAL1, MMP11, FAM220A, A1CF, UBL3, SNX15, APOOL, ILF3, UQCC6, ZNF507, SIM2, CEP41, RRM2, THRSP, SNAP29, ONECUT2, CDK4, F2, CBFB, E2F6, KIF1B, ASB7, MID2, EBF3, ITGB8, SLAMF6, ZNF516, IL6R, DNAJC8, CYB561D1, GALE, P2RX1, VAV3, SPTB, PALS1, MFAP3, PDZD11, ATP8B4, BSDC1, CAMK1D, MARS2, EIF4EBP2, GABBR2, COL3A1, DDX52, VGLL3, TBX5, PKN2, NFAT5, ZC3H11A, LIN28A, CCDC62, GPR156, LINGO1, KCTD21, TPR, CORO2B, TMEM135, PGM2L1, KCNQ4, GDAP2, USP8, ARL6IP5, FIGN, MOB3B, SMIM15, CLDN16, PATJ, TBCA, TTC14, TAGLN, ZFYVE26, PRADC1, STAB2, VCF1, DHX40, FGF5, TENT2, CGNL1, KDELR1, CHRD, UBE2G1, MAPK8IP3, EFHD2, BRPF3, LY75, YTHDC1, LSM5, COL5A2, IGF2BP1, F13A1, COL1A2, OR2H1, MATR3, TMOD3, MSR1, KLHL31, GATAD2B, HMGA1, CBX7, CASZ1, RSPO2, ELOF1, LOXL4, SOX9, NAA50, MYD88, RIMS3, GPBP1, ZNF652, COL4A2, ALDH1A3, NFIA, UFL1, ANKRD40, APBB3, RPS6KB1, S100A8, TOR1AIP2, IL6, MAP3K2, CASC3, BCLAF3, ZNF207, ARHGEF38, IL10, CYRIB, ZKSCAN2, QSER1, KCTD12, RAD51B, CARF, PBX3, GNPNAT1, KCNA1, SIRAL2, GID4, RAB34, KPNA4, MECP2, HBEGF, C8orf58, GRK3, ATP6V0A1, ADRB3, PTAR1, MYO1F, TMEM178B, MAP9, BAZ2A, DUSP4, RANBP17, CRYBA1, NGF, ATP2B4, PDE6A, RUNX3, HIF3A, ZNF436, CNOT6L, TFDP2, ZBTB5, MICAL3, RASA2, HYCC1, SENP2, SNX6, FRS2, ERLIN1, DSG3, TBC1D22B, GPR137, TMEM35A, ZBTB8A, SPRY3, UST, SCN11A, FIGNL2, SMAD4, TBC1D14, MAP4K3, OXCT1, ZNF710, CPED1, PRMT2IP, RBM18, MDFIC, LCOR, NID2, MAP3K3, LSM14A, CYP4F2, PDS5A, CSMD3, DNAL1, INIP, FBXO33, S100PBP, GLRX, PICALM, TRAK2, FAM43A, IFT56, TET2, KLF3, FAS, SUN1, KATNBL1, ZBTB10, CACFD1, FNDC3B, CCNA2, ORC2, SBF2, LDB1, MATCAP1, SLC16A2, MTPN, CCNT2, TMEM26, RNF8, RNF216, STK40, PLD3, LARP4B, NFATC1, GDPD1, ARFIP1, RAD23B, EYA2, VAMP4, HCFC2, PIK3R1, TRIB1, ANGPTL2, PDZD2, COL4A1, ADAMTS5, ARHGAP6, HAND1, ELF2, DUSP9, ZPLD1, POGZ, MBNL2, API5, HIC2, RBPMS2, BRWD3, PTPRU, DET1, OLR1, RECQL5, SMARCAD1, MAK16, ZKSCAN8, GALNT15, MAF1, PRKD3, ARID4A, XPO5, NUP153, RAB11FIP2, CTHRC1, SMAD1, RERE, CPSF6, NAP1L1, OSMR, TOMM20, CREB1, SAP30L, TENM3, XYLT1, DUSP11, OSBPL2, TLR4, BCL2L1, LCA5, CEP85, DNAH8, AUTS2, PLA2G3, PDGFB, ADRA2B, CEP85L, SLC46A3, FBXO9, PHC2, FYRD1, STX16, LHFPL2, KAT6A, SH3BP4, ELMO1, SIKE1, SALL1, KLHDC8B, KLK10, OPHN1, HS6ST1, IKBKE, HOXA9, SP1, SMAD5, SH3BP1, SCLY, GCC2, NRK, AMMECR1, SLC60A1, HNRNPF, ADRB1, FGF14, CCNL1, ADRB2, MAP3K8
Column: Data_Sheet_2.XLSX-V_C_SvN-Gene_Symbol

Genes (224): ZNF652, UNKL, GIGYF1, DSTYK, FLNB, FNDC3B, MYT1, CTSB, KCTD12, HNRNPF, TRA2B, SPATA13, ZC3H4, MYSM1, LSM14A, ALKBH4, BAG6, NRK, DCC, GPHN, C9orf152, CYBRD1, LENG8, TAGLN, SLC7A14, SRSF1, XKR6, TMEM14A, JMJD1C, LCOR, PRDM10, DMP1, CARF, ICA1L, ZNF532, MED1, LYSMD3, TOMM6, FOXN2, PPIL1, VPS13B, CLEC10A, ATP2A3, PROK2, BRPF3, RALGPS1, SFPQ, ZZEF1, PHTF2, MAPK1IP1L, CADM1, TAPBP, HS3ST5, TMEM151B, APOLD1, FNBP4, FBRSL1, L1CAM, SOX4, LRCH2, SLC11A2, LMLN, ARHGAP6, CSNK1G3, POU2F1, JKAMP, GSTCD, PSAPL1, LUZP1, EYA3, FBXO28, KLHL18, FAM216A, TMCC1, MAGI1, MBNL3, FAM168B, HACD3, RUNX1, KCNS3, TMEM135, COPS8, HSF5, MLPH, AUTS2, SMARCAD1, RALB, PTPN18, RANBP10, C2orf68, SLC28A3, HHIPL2, CUX1, SLC44A2, PDCD4, GLP1R, OSTC, FXR1, STK35, EFNA5, FABP4, KHDC4, FAM53C, GTPBP10, BICD2, DGKA, RERE, FXR2, TCERG1, NAP1L1, URGCP, CPSF7, RGS9BP, DUSP22, NRL, GTF2E1, GSPT1, TRPV3, CDK12, MCL1, PHF19, TRABD2B, RABL6, PABIR1, POT1, FAM8A1, ZBTB8A, ADGRL2, SEC11A, ZFP36, ELK4, ARHGEF39, PIKFYVE, RAC1, KDF1, ZEB1, CERT1, CAMTA1, ISL1, CTDP1, PI15, IRAG1, ZNF704, PI4KB, BICDL2, MAP7D1, NBR1, RNF208, GTPBP1, GEMIN2, OSMR, ATF7, WDR37, MYRIP, ZNF609, ABAT, PKD1, SUPT6H, CTTN, GALNT10, CDC25B, ARID4A, MTFR1, PHF21A, EPO, HECA, CNOT7, KSR2, ZC3H12C, HIPK1, OSBPL2, USP15, PTPRE, TFAP2C, TAF4B, HNRNPH2, PPP1R10, MEOX1, ABLIM1, SLC30A7, TRIM39, TMEM164, SRP72, CDV3, FAM117B, GPBP1, ARHGEF1, EP300, SGMS1, TNRC6B, SP1, EREG, RBM5, ACVR2B, ONECUT1, ATG16L1, SIRAL1, FLNC, CBX1, ZHX2, NCOA3, RAPGEF1, GLI3, GLCCI1, KPNA4, PTCHD1, PPP4R2, DTX3L, LOXL3, ZNF292, RCC2, PTK6, NCOR2, DOT1L, MAP3K3, ZNF362, GOLGA1, ZDHHC18, TEAD3, WDR33, C6orf141, TRUB1, C2orf72, GIT2
Column: Data_Sheet_2.XLSX-V_E_SvN-Gene_Symbol

Paper: PMC4173670
